Paper: PMC8486213 (part 1 of 18)
Gene lists read by software from the paper's tables and supplementary files (Rummagene). Names were converted to human gene symbols, whatever the organism studied; row order is not kept.

Column: CAS-112-4377-s001.xlsx-Supplementary_Table_5-Supplementary_Table_5_The_results_of_the_log-rank_test_using_ESCC_data_from_Sawada_s_study_and_TCGA; CAS-112-4377-s001.xlsx-Supplementary_Table_6-Supplementary_Table_6_The_result_of_the_log-rank_test_using_a_pooled_data_of_TMDU-JFCR_and_Sawada_et_al_s_study
Caption: Research [JFCR]. Clinical information of samples analyzed in this study is shown in Table **[Link]**  Supplementary Material  Click here for additional data file
Genes (243): ABCA1, ABCA13, ABCC8, ACSS3, ADAMTS18, ADAMTS20, ADCY2, ADGRB3, ADGRV1, AHNAK, AHNAK2, AJUBA, ALAD, AMPH, ANKRD30A, ANKRD30B, ARHGAP5, ARID2, ASCC3, ASH1L, ASPM, ATAD2B, ATP10A, ATP6V0A4, ATRX, AXDND1, BCL11B, BDP1, BHLHE22, BRCA1, C6orf118, C6orf132, CACNA1A, CACNA1C, CACNA1E, CAPN15, CASP8, CCDC15, CCDC40, CCT5, CDH6, CDH9, CDKN2A, CEP250, CGNL1, CHD7, CNTNAP2, COG5, COL12A1, COL4A4, COL6A6, CPS1, CSMD1, CSMD3, CTNNA2, CUBN, CUL3, CUX1, DACH1, DCHS2, DIDO1, DMD, DNAH14, DNAH17, DNAH3, DNAH5, DNAH7, DNAH8, DNHD1, DOCK2, DOP1B, DPP6, DPP9, DSCAM, DST, DYNC1H1, DYSF, EML5, ENPP1, EP300, ERBB4, EYS, FAM135B, FAM47C, FAT1, FAT2, FAT3, FBN1, FBN3, FBXW10, FCGBP, FLG, FPGT-TNNI3K, FRY, FSIP2, GPAA1, GPRIN2, GRIN2A, GRM3, GSAP, H3C11, HECTD4, HELB, HERC2, HIPK2, HMCN1, HTR1A, HYDIN, ITPRID1, KMT2A, KMT2C, KMT2D, KNDC1, KRT8, KRTAP4-5, LAMA5, LRIT3, LRP1B, LRP2, LRRK2, LRTM3, MACF1, MAGEC1, MAML3, MAP4K4, MAPKBP1, MARCHF6, MCM5, MDC1, MDGA2, MGA, MMP16, MN1, MROH2B, MTBP, MTDH, MUC12, MUC16, MUC17, MUC4, MUC5B, MYCBP2, MYH13, MYO10, MYO16, MYO1B, NAV3, NBPF10, NCAPD3, NCOA2, NCOR1, NFE2L2, NOTCH1, NOTCH3, NPAP1, NPIPB5, NRXN2, NRXN3, NTRK2, OBSCN, OR2T3, OR2T33, OTOG, PAPPA2, PCDH15, PCDH8, PCDHA11, PCLO, PEX5L, PHF3, PIK3CA, PIKFYVE, PKHD1, PKHD1L1, PLCH1, PLEC, POLE, POTED, PPFIA1, PRRC2A, PRUNE2, PTPRD, RASGRF1, RBM25, RELN, RGS7, RIMS2, RP1, RTTN, RYR1, RYR2, SACK1H, SALL1, SAMD9, SCAF4, SCN2A, SELP, SI, SLC26A9, SLC3A2, SLIT2, SLITRK3, SMCHD1, SMG1, SPEN, SPTA1, SRCAP, SVEP1, SYNE1, SYNE2, TAF1L, TDRD6, TENM3, TET2, TF, TMC5, TMEM132D, TMPRSS13, TP53, TRIO, TRPM3, TSHZ3, TTN, UBR4, UNC80, USH2A, USP34, UTRN, VCAN, VPS13A, WDR62, WDR72, XIRP2, ZFHX4, ZMAT1, ZNF233, ZNF423, ZNF534, ZNF726, ZNF750, ZNF804A, ZNF804B, ZNF814

Column: CAS-112-4377-s001.xlsx-Supplementary_Table_8-Unnamed_2
Caption: Research [JFCR]. Clinical information of samples analyzed in this study is shown in Table **[Link]**  Supplementary Material  Click here for additional data file
Genes (445): A2M, A4GALT, AACS, AASS, ABCA7, ABCC4, ABCC5, ABCC9, ABCD3, ACAA1, ACO1, ACOT4, ACOT8, ACP4, ACSL1, ACSS2, ACTA1, ACTN1, ACTR1A, ADA, ADAM10, ADAR, ADCY1, ADCY9, ADD1, ADH1A, ADHFE1, AFDN, AFMID, AGL, AGO3, AGPAT1, AKAP9, AKT3, ALAS1, ALAS2, ALDH1A3, ALG13, ALG3, ALYREF, AMD1, AMER1, ANAPC10, ANGPT1, ANGPTL4, ANK1, AOX1, AP1M2, AP2M1, APOA5, AQP8, ARCN1, ARHGEF2, ARHGEF9, ARSK, ATF2, ATF4, ATG4A, ATIC, ATP5PD, ATP6V1G1, ATP9A, AURKA, B3GNT3, B3GNT4, B4GALT1, BCAP31, BCL2L11, BPNT1, C2, CA5A, CA5B, CACNA2D1, CACNG3, CALCRL, CALM2, CARS2, CASP10, CASP3, CASP9, CCL26, CCNO, CCR5, CD2AP, CD80, CD96, CDC16, CDC37, CDH16, CDH2, CDH5, CDK2, CDK4, CDK5, CDK7, CDK8, CDK9, CDKN1A, CDO1, CDX2, CENPA, CEPT1, CERT1, CETP, CFHR3, CGA, CHAT, CHEK1, CHRM3, CHRNA1, CHST2, CHUK, CISH, CNDP1, CNPY3, COL1A1, COL3A1, COPE, COX17, CPOX, CPSF6, CPT1A, CREB1, CREBBP, CRK, CRTAP, CS, CSF2, CSH1, CSK, CSNK1A1L, CTDSP2, CTNNB1, CTPS1, CTSG, CTSS, CXCL10, CXCL13, CYLD, CYP1A1, CYP2E1, CYP2F1, CYP46A1, CYSLTR1, DAPK1, DCC, DDIT3, DDOST, DEFB118, DES, DFFA, DHFR, DLAT, DLG1, DNA2, DNAL4, DNM1L, DOLK, DRAP1, DSE, DUSP3, E2F1, ECI1, EFTUD2, EGF, EGLN2, EIF1AX, EIF4B, ENGASE, ENO1, ENPP2, ENPP3, EPHX2, EXOC5, EXOSC8, F2, F2R, FABP4, FADS1, FAM13A, FAM50B, FANCA, FANCD2, FARSB, FAS, FASN, FCGR1A, FDPS, FERMT2, FGA, FGF1, FKBP1A, FRAT1, FRS2, FRS3, FSTL1, FYB1, FYN, GABBR1, GAL3ST1, GALNT4, GCK, GGPS1, GGT7, GJC1, GLUD2, GNA13, GNB5, GP1BA, GPC6, GPR119, GPRC6A, GRB2, GREB1, GRM5, GSR, GSTO2, GTF2F1, H4C16, HCN4, HDAC6, HES5, HGF, HHIP, HIBADH, HLA-DOA, HLA-DPA1, HLA-DRB4, HRAS, HRH3, HS3ST3A1, HS3ST5, HTR1A, HTR3C, IDH3B, IFNG, IKBKB, IL4R, IL6, INSL5, IRAK1, IRF9, ITPR2, JAG1, JMJD7-PLA2G4B, JUN, JUNB, KCNH8, KCNK7, KCNMB2, KERA, KIF20A, KLB, KLK3, LNPEP, LPAR6, LPCAT3, LPCAT4, LSM11, LSM5, LSM6, LYPLA1, LYVE1, MALT1, MAMLD1, MAN1B1, MAOB, MAPK14, MAPK8, MASP2, MBOAT2, MCM2, MED6, MERTK, METTL6, MGAT4B, MGLL, MLH3, MMP24, MNAT1, MNX1, MPI, MTHFD2, MUC12, MX1, MYC, MYL12B, NAMPT, NAT2, NCAM2, NCBP2, NCOA2, NCSTN, NDUFS3, NEIL2, NET1, NEU3, NMNAT1, NOD1, NOP56, NPAS2, NR2E3, NRG4, NT5C2, NUP50, NXF1, OR5I1, ORC6, PAICS, PAIP1, PAK4, PAPOLA, PARP1, PATJ, PAX6, PAX8, PCNA, PDHA2, PDHB, PEMT, PGK1, PHGDH, PIGK, PIGN, PIGP, PIK3AP1, PIK3R5, PIK3R6, PIKFYVE, PLA2G15, PLAAT3, PLCB2, PLXNC1, PMVK, POLD3, POLR2G, POLR2H, POLR3F, PPCS, PREB, PRKAG2, PSIP1, PSMD14, PTGDR2, PTGFR, PTPRC, QDPR, RAD50, RAD54L, RANBP9, RAPGEF3, RASGRP1, RBM5, RGS19, RIMS1, RIPK3, RNPS1, RPE, RPE65, RPL35, RRH, SCP2, SEC11A, SEC24B, SEC61B, SEMA3A, SF3B4, SH2B3, SHC2, SHH, SIRPB1, SLC19A1, SLC22A7, SLC25A10, SLC25A13, SLC27A5, SLC2A6, SLC30A7, SLC31A1, SLC32A1, SLC35A1, SLC38A3, SLC47A2, SLC6A14, SLC7A9, SLC9A6, SLCO1B1, SNAPC5, SNUPN, SOAT1, SOCS2, SORBS3, SOS2, SPRY1, SPRY2, SRD5A3, SRM, SRPRA, ST3GAL6, ST6GALNAC4, STAG1, STAM2, STAT1, STAT3, STUB1, STX12, STX6, SULT1E1, SUV39H2, TAB1, TANK, TAS2R60, TBPL2, TCIRG1, TFDP1, TFF1, TGFBR1, TICAM1, TJP1, TLR6, TREH, TRIP6, TSC2, TUBA1B, TUBB3, TUBGCP3, TXNIP, UBA2, UGT1A10, UGT2B11, UNC13B, UNC5B, UNC5D, UPP2, UQCR10, UQCR11, USP18, VCAN, VEGFD, VPS37A, WARS2, XDH, XRCC4, YAP1, ZAP70

Column: CAS-112-4377-s001.xlsx-Supplementary_Table_8-Unnamed_3
Caption: Research [JFCR]. Clinical information of samples analyzed in this study is shown in Table **[Link]**  Supplementary Material  Click here for additional data file
Genes (564): AARS1, AASDHPPT, ABAT, ABCA1, ABCA10, ABCB6, ABCC9, ABCD1, ABCD3, ABCG4, ACAA2, ACAN, ACE2, ACMSD, ACOT8, ACSL3, ACTR1A, ADAM10, ADCY1, ADCY2, ADCY5, ADCY6, ADCY8, ADCYAP1, ADD1, ADH1B, ADIPOQ, ADK, ADORA1, ADSS1, AGER, AGO4, AGPAT2, AHCY, AKAP9, AKR1C4, AKT1, AKT3, ALAD, ALAS2, ALDH1B1, ALDH3B1, ALDOA, ALG10B, ALG3, ALG5, ALPP, ALYREF, AMER1, AMOT, AMY1A, ANAPC10, ANGPT2, ANK3, AP1M2, AP1S1, AP2M1, AP2S1, AP3B2, APOA5, AQP1, ARFGEF2, ARHGEF18, ARHGEF9, ARID1A, ARSG, ATF2, ATF6, ATP5MG, ATP6V1G1, ATP6V1G3, ATP8A1, B3GALT5, B3GALT6, B3GNT2, B3GNT3, B4GALT7, BCAP31, BCL2L11, BRCA2, BRK1, BTG2, C1S, CA12, CA14, CA5B, CAB39, CACNB1, CACNG2, CACNG3, CALD1, CALM1, CALM2, CAP1, CAP2, CASP8, CASP9, CCL2, CCNA2, CCR2, CCR5, CD274, CD4, CD80, CD86, CDC7, CDH3, CDH4, CDK2, CDK4, CDK5, CDK6, CDK7, CDK9, CDKN1A, CDX2, CEPT1, CFHR3, CFL1, CHAT, CHEK1, CHEK2, CHKA, CHRM1, CHRNA2, CHUK, CISH, CLASP1, CLDN16, CLDN7, CLP1, CLTA, CMA1, CNTRL, COL1A2, COL5A2, COL6A2, COPA, COX10, COX17, CP, CPSF6, CPT1B, CPT1C, CR1, CREB1, CREBBP, CRK, CRKL, CRP, CS, CSAD, CSF2RA, CSH1, CTLA4, CTNNB1, CTSB, CXCL2, CXCR6, CYP17A1, CYP1A2, CYP1B1, CYP2E1, CYP2R1, CYP3A5, CYP46A1, CYP4F8, CYP51A1, DAPK3, DARS2, DBF4, DBT, DCC, DCK, DDB1, DDIT4, DDX6, DECR1, DFFB, DHPS, DLD, DLG1, DLG3, DLST, DMD, DNA2, DNAL4, DNM1L, DOCK1, DOK1, DOLPP1, DPP4, DPYD, DSG1, DTX2, DTX3, DTYMK, DUSP3, DUSP4, DYNLL2, E2F1, E2F2, EBP, ECHS1, EGF, EGFR, EGLN3, EGR1, EHMT2, EIF2S1, EIF4A1, EIF4E, ENO2, ENPP3, EP300, EPN3, ERCC2, ERCC8, EXOC3, EXOSC6, EXOSC8, EXT1, EXT2, F2, F2R, F5, F7, FABP4, FAH, FANCC, FARS2, FASLG, FES, FGA, FGB, FGF1, FGF2, FGR, FLNC, FLT1, FRS2, FSHB, FYN, FZD1, GABBR1, GABRA1, GALK1, GALNT15, GANAB, GART, GAS2, GBP4, GCG, GCK, GFPT2, GGT1, GJB6, GJC1, GLB1, GLS2, GLUD2, GLYAT, GLYCTK, GNAI1, GNAS, GNB1, GNB5, GP1BB, GPAM, GPC1, GPC6, GPHN, GPR119, GPX1, GRB2, GRIA1, GRIN1, GRM4, GRM5, GSTA5, GTF2F2, GUSB, GYG1, H2AX, H2BC26, H3C14, HBEGF, HDAC1, HDAC5, HERPUD1, HHIP, HJV, HLA-A, HLA-DOA, HLA-DOB, HLA-DPA1, HLA-DPB1, HLA-DRB5, HPSE, HRAS, HTR1B, IFNA1, IFNGR1, IGF1, IL12B, IL2RG, IL6R, IL6ST, IMMP1L, INSL5, IRAG1, IRAK1, IRF7, IRF9, ISG15, ITGA2, ITGAV, ITGB3BP, ITPR3, JAG1, JAM3, KCNK18, KCNV2, KIF20A, KIF2C, KIR2DL1, KLHL13, KLK2, KRAS, LAT, LDLRAP1, LEFTY1, LILRB2, LIN54, LPAR6, LPCAT3, LRP5, LSM5, LSM6, LSS, LY96, LYVE1, MALT1, MAOA, MAOB, MAPDA, MAPK14, MAX, MCM3, MED16, MEF2C, MGAT4A, MGLL, MNAT1, MPG, MPHOSPH6, MRE11, MRTO4, MUC12, MYL12B, MYL9, NAE1, NAP1L5, NCAN, NCBP2, NCOA2, NDC80, NDUFA11, NDUFA5, NELFB, NET1, NEU4, NEUROD1, NEUROG3, NFIB, NGFR, NHERF1, NLRP3, NMUR1, NOD1, NOG, NOSTRIN, NOTCH3, NOTCH4, NR1H3, NR2E3, NT5C2, NUP42, NXF1, OIP5, OPN5, OR52E2, ORC3, P2RY10, P3H3, PAFAH1B1, PAICS, PAIP1, PANK1, PAOX, PAPSS1, PCK2, PCNA, PDE4B, PDHB, PDK1, PDSS1, PELI3, PEMT, PER3, PIGU, PIGW, PIK3R3, PIK3R4, PIKFYVE, PIP5K1C, PITPNA, PLA2G15, PLA2G4F, PLA2G6, PLAAT3, PLCB1, PLCB2, PLXNB2, PLXNC1, PLXND1, PMM2, POLA2, POLD1, POLD3, POLE4, POLR2A, POLR2G, POLR2H, POLR3C, POLR3F, POSTN, PPARGC1A, PPOX, PRDX2, PREB, PRKAG3, PRMT5, PROC, PRPF8, PSMA8, PSMD11, PSMD14, PSMD8, PTCH1, PTGDR, PTGDR2, PTGER2, PTGFR, RAB3A, RAF1, RAMP2, RAPGEF1, RASGRP1, RASGRP2, RGS19, RHCG, RIGI, RIMS1, RNF41, RPIA, RPL23, RPL35, RUVBL2, SACM1L, SAE1, SEC23A, SEC24B, SEC61B, SEMA3A, SFN, SGPP2, SH2B1, SH2B2, SH2B3, SHC2, SIRPA, SLC16A8, SLC22A12, SLC25A10, SLC25A13, SLC25A15, SLC25A17, SLC27A4, SLC27A5, SLC2A12, SLC2A6, SLC30A8, SLC34A2, SLC35A1, SLC44A3, SLC46A1, SLC6A19, SLC6A8, SLC7A9, SLCO1B1, SLCO2B1, SMAD1, SMAD7, SMUG1, SNAPC5, SNF8, SOS2, SPHK1, SPRY2, SPTBN2, SPTLC1, SRM, SRRM1, ST3GAL6, ST6GALNAC2, ST6GALNAC3, STAT3, STAT4, STIP1, STRAP, STX1B, STX2, SULT4A1, SUPT16H, SYCP2, TAB1, TAB2, TAF1L, TANK, TECR, TGOLN2, THEM4, TICAM1, TLR6, TMED10, TMED2, TNF, TNFRSF13C, TNFSF10, TNFSF13, TNNI2, TPH2, TSSK2, TUBA1A, TUBB3, TUBB4A, TUBGCP2, UBE2C, UGT1A8, UGT2A1, ULK3, UQCR10, UQCRB, UST, VARS2, VAV3, VPS37D, WARS2, XDH, XRCC3, XRCC6, ZAP70, ZBTB32

Column: CAS-112-4377-s001.xlsx-Supplementary_Table_8-Unnamed_4
Caption: Research [JFCR]. Clinical information of samples analyzed in this study is shown in Table **[Link]**  Supplementary Material  Click here for additional data file
Genes (633): A2M, AANAT, ABAT, ABCA1, ABCA9, ABCC9, ABCD1, ABLIM3, ACADL, ACADS, ACOX1, ACSL1, ACSL3, ACSL4, ACTN3, ACTR1B, ACVR1C, ADCY1, ADCY2, ADCY3, ADCY6, ADCY8, ADCY9, ADCYAP1R1, ADD1, ADH1C, ADI1, ADORA2A, ADSL, ADSS1, AFDN, AFF1, AGL, AGPAT1, AGXT2, AK1, AKAP9, AKR1C4, AKT1, AKT2, ALAS1, ALB, ALDH1B1, ALDH3B2, ALDH9A1, ALOX5, ALPG, AMD1, AMER1, AMOTL1, AMY1B, ANAPC10, AP1B1, AP1M2, AP1S1, AP2A1, AP2M1, AP2S1, AP4B1, APC2, APEX1, APH1A, APOA5, APOB, AQP2, ARID1B, ARSK, ATF3, ATM, ATP2A1, ATP6V0A2, ATP6V1G1, ATP6V1G3, ATP8B3, B3GALT6, B3GNT2, B4GALT1, B4GALT7, BAAT, BAK1, BCAP31, BECN1, BPNT1, BST1, BUD23, C1S, CA13, CA6, CACNG2, CALCRL, CALM1, CALM2, CALR, CAP1, CASP8, CAT, CBX3, CCDC6, CCL5, CCNO, CCP110, CCR6, CCR9, CCT7, CD226, CD55, CD80, CD86, CDC26, CDC45, CDH15, CDH3, CDH4, CDK2, CDK4, CDK5, CDK6, CDK7, CDK8, CDK9, CDKN1A, CDKN1B, CDKN2B, CDS1, CENPA, CEP43, CEPT1, CFB, CFD, CFL1, CHAT, CHEK1, CHEK2, CHKB, CHMP4B, CHPF, CHRM2, CHRNA3, CHUK, CLDN4, CLPS, CLTA, CLTB, CNTN1, CNTRL, COL1A1, COL2A1, COL5A1, COL6A3, COPB1, COPB2, COX4I1, COX8A, COXFA4, CPE, CPT1A, CPT2, CR1, CREB1, CREBBP, CRK, CSF2, CSF2RB, CSK, CSN2, CSNK1A1, CSPG4, CTH, CTNNB1, CTRB1, CTSK, CXCL10, CXCL13, CYBA, CYP2A6, CYP2J2, CYP2U1, CYP3A5, CYP46A1, CYP51A1, CYP7A1, DAPK1, DARS1, DBF4, DBNL, DCC, DCP2, DCTD, DCXR, DDB1, DDB2, DDIT3, DEGS2, DFFA, DHFR, DICER1, DIS3, DKC1, DLAT, DLC1, DLD, DLG3, DLL1, DLST, DNAL4, DPAGT1, DPYS, DPYSL4, DSCAM, DSG2, DUSP3, DUSP4, DUSP6, DYNLL2, DYRK1A, E2F1, E2F3, EARS2, ECHS1, EEF1A1, EGF, EGFR, EIF1AX, EIF2S3, EIF4A2, EIF4EBP1, EIF4G1, EIF5A, ELK1, ELK4, ENO1, ENO3, ENPP1, ENPP3, EP300, EPAS1, EPO, ERBB2, ERBB4, ERCC1, ERCC2, ERCC3, ERCC4, ERCC8, EXOSC6, EXOSC8, EXT1, EXT2, F10, F2, F3, F8, F9, FANCD2, FARS2, FAU, FBXO5, FCER1G, FCGR1A, FECH, FEN1, FES, FGB, FGF2, FGF3, FGF4, FGF9, FGFR3, FGG, FKBP1A, FLT4, FMOD, FN1, FOS, FSHB, FSHR, FSTL1, FUT8, FYN, GABRA1, GABRA2, GALNTL5, GBE1, GBP5, GCH1, GCK, GFPT2, GGA1, GGT1, GGT5, GH1, GJB4, GLA, GLB1, GLS, GLS2, GLUD2, GLYCTK, GMPPB, GNA11, GNA13, GNAI2, GNB1, GNB2, GNB5, GPAT4, GPC2, GPD1, GPR17, GRB2, GRIA2, GRIK1, GRIN1, GRIN2A, GRM1, GSTP1, GTF2F1, GUSB, H1-0, H2AX, H2BC1, H2BC26, H4C16, HEXA, HGF, HLA-B, HLA-DOA, HLA-DOB, HLA-DPA1, HLA-DPB1, HLA-DQA1, HLA-DRB5, HMGB1, HMGCS2, HNRNPR, HPD, HPSE2, HRAS, HSD3B1, HSPA5, HSPG2, HTR1D, HUWE1, IARS2, IDI1, IDO2, IFIT1, IFITM3, IFNA2, IFNA5, IFNGR2, IGF2, IKBKB, IL6ST, IL7, INPP1, IQSEC1, IRAK3, IRS1, ISL1, ITGA1, ITGAL, ITGB3, JAG2, JAML, KCNG3, KCNK1, KCNK7, KCNQ2, KIF11, KIF20A, KLB, KLC3, KLRC3, KRAS, LCK, LIG1, LIPE, LIPG, LRP6, LTA, LTB4R, LY96, MAL, MALT1, MAMLD1, MANBA, MAOA, MAP3K8, MAPDA, MAPK14, MAPK8, MBL2, MBOAT1, MBOAT2, MCM4, MDM2, ME3, MED16, MED6, MGAT4C, MGLL, MLH1, MMP24, MT-ATP6, MTHFD2, MTM1, MTREX, MUC12, MUCL1, MYBPC1, MYD88, MYL1, MYL9, NCAM1, NCK1, NCSTN, NDUFA5, NDUFS2, NELFB, NEU3, NFKBIA, NGF, NHERF1, NLRP1, NMUR1, NOD1, NOTCH2, NOTCH3, NOTCH4, NQO1, NR2C2AP, NR3C2, NRAS, NRCAM, NT5C, NT5C2, NUDT21, NUP35, NUP50, NXF1, OAS1, OPN3, OR11H4, OR52J3, ORC1, ORC6, P2RX1, PAK3, PANK3, PANK4, PANX1, PAPOLA, PARN, PARVB, PCK2, PCNA, PDE10A, PDE4C, PDHA1, PDIA3, PDIA4, PDIA6, PEDS1-UBE2V1, PER2, PGK2, PGM1, PGM2, PIAS3, PIGM, PIGN, PIGP, PIK3R4, PIK3R5, PIK3R6, PIM1, PIP4K2B, PIP5K1C, PLA2G2D, PLA2G2E, PLCB2, PLCG1, PLK1, PLPP3, PMM1, POLD1, POLE3, POLL, POLR2A, POLR2E, POLR2G, POLR2H, POLR3A, POLR3C, POLR3F, PPARG, PPARGC1A, PPP1R15A, PPP2CA, PPP2R3B, PPP3R2, PREB, PRKAA1, PRKAG3, PRKCA, PRKCB, PRMT5, PSIP1, PSMA8, PSMD12, PSMD14, PSMD7, PSME4, PTCH2, PTGER1, PTK2B, PTPN11, RAB3A, RAD51B, RAF1, RAMP1, RAPGEF1, RAPGEF3, RAPGEF4, RARS1, RASGRP1, RASGRP2, REN, RHOA, RIGI, RIMS1, RIPK3, RNPS1, RPE, RPL3, RPL35, RPN1, RPS6KA6, RYR1, SACM1L, SEC11A, SEC23A, SEC24B, SEC31A, SEMA3A, SEMA4D, SF3A1, SFN, SH2B1, SHC2, SLC12A7, SLC13A5, SLC16A8, SLC18A2, SLC19A2, SLC27A2, SLC27A4, SLC27A5, SLC2A7, SLC30A7, SLC32A1, SLC34A2, SLC35D1, SLC39A6, SLC44A5, SLC67A1, SLC6A14, SLC6A18, SMAD2, SMAD4, SMUG1, SNW1, SORBS1, SOS2, SPRY1, SPRY2, SQLE, ST3GAL6, ST6GALNAC2, ST6GALNAC6, STAG3, STAM2, STARD4, STAT1, STAT3, STUB1, STX2, SULT1A4, SULT1C4, SUMF2, SUPT16H, SYT2, TAB1, TAB2, TAB3, TAF2, TBK1, TFG, TGFB1, TGFBR3, THEM4, TICAM1, TIMM17B, TMED2, TMEM97, TNF, TNFRSF13C, TNP1, TNRC6B, TOP2A, TPD52L1, TUBB4A, TUBB4B, TUBGCP5, TXNIP, TXNL4A, TXNRD1, TYMS, TYR, UBA2, UBE2C, UGT1A10, UGT1A7, UGT2B28, UQCR11, USP18, UST, VAMP5, VAV3, VPS28, VWF, ZIM2, ZNF473

Column: CAS-112-4377-s001.xlsx-Supplementary_Table_8-Unnamed_5
Caption: Research [JFCR]. Clinical information of samples analyzed in this study is shown in Table **[Link]**  Supplementary Material  Click here for additional data file
Genes (649): A2M, ABAT, ABCA2, ABCC12, ABCC4, ABHD5, ACAA1, ACADL, ACADM, ACADS, ACADSB, ACER1, ACP6, ACSL1, ACSL6, ACTR1A, ADAM10, ADCY1, ADCY2, ADCY3, ADCY5, ADCY6, ADCY8, ADCY9, ADH4, ADK, ADORA2B, ADRA2A, ADSS2, AFDN, AFF3, AGER, AGO1, AHCY, AK2, AKAP13, AKR1C4, AKT1, AKT2, ALAS2, ALB, ALDH1B1, ALDH3A2, ALDH9A1, ALDOA, ALG14, ALG3, AMY1C, AMY2B, ANAPC2, ANPEP, AOX1, AP1G1, AP1S1, AP2A2, AP2M1, AP2S1, APH1A, APOA1, APP, AQP3, ARF1, ARID2, ARSG, ATF2, ATF4, ATM, ATP10B, ATP2A2, ATP6V0D2, ATP6V1G3, ATP9A, ATR, B3GALT6, B3GAT2, B3GNT2, B3GNT3, B4GALNT1, B4GALT1, BIRC5, BLNK, C1R, CA1, CA12, CA2, CACNB2, CALM1, CALM2, CASP7, CCL27, CCL3L1, CCN2, CCNB2, CCNG1, CCT4, CD28, CD86, CDC26, CDC5L, CDH4, CDH5, CDK2, CDK5, CDK7, CDK8, CDK9, CDKN1A, CDKN1B, CDKN2B, CDO1, CDS1, CENPC, CENPE, CEP43, CERT1, CFH, CHEK2, CHKA, CHRM3, CHRNA4, CHST1, CHST14, CHUK, CLASP1, CLDN19, CLDN3, CLPS, CLTA, CLTC, CLU, CMA1, CNPY3, COL1A1, COL1A2, COL3A1, COPZ1, COX5B, COXFA4, CP, CPS1, CPT1A, CRAT, CREB1, CREB3L1, CREBBP, CRMP1, CRP, CS, CSF2RA, CSK, CSNK1D, CST3, CSTF1, CTNNB1, CTSG, CTSL, CTSS, CUX1, CXCL13, CXCR6, CYBB, CYLD, CYP1A2, CYP2R1, CYP3A4, CYP3A7, CYP4A11, CYP7B1, CYP8B1, DAPK3, DBH, DCK, DCN, DCP1B, DCP2, DDB1, DDB2, DDOST, DEFB104A, DEGS2, DGKK, DGKZ, DHCR7, DHFR, DHODH, DICER1, DIS3, DLD, DLL1, DMC1, DNA2, DNM2, DOCK1, DOK1, DPP4, DSG1, DSG3, DTX3L, DUSP3, DUSP4, DUSP6, DUSP7, DVL2, DYNC1LI2, E2F1, E2F2, E2F3, E2F4, EARS2, EBP, EDEM2, EEF2, EGFR, EIF2S1, EIF4A1, EIF4B, EIF4G1, ELK1, ELOVL5, ENAH, ENO1, ENO2, ENPP1, ENPP3, EP300, EPHX1, EPRS1, ERBB2, ERBB3, ERCC1, ERCC2, ERCC3, EREG, EXOSC4, EXOSC6, EXOSC7, F10, F11R, F13A1, F2, F2R, F5, F9, FABP6, FANCE, FASN, FAU, FBN1, FBP2, FBXO5, FDFT1, FGF1, FGF10, FGF3, FGF4, FGF5, FGF6, FGG, FH, FN1, FOXO1, FOXO3, FPR1, FRS2, FTCD, FUT9, FYB1, FYN, FZD4, GAB1, GABRA2, GABRA3, GAD1, GADD45B, GALC, GALE, GALK1, GALNT6, GAS1, GATA4, GBP6, GCG, GCHFR, GDF7, GGT1, GGT7, GH1, GH2, GJD4, GLB1, GLS, GLS2, GLUD1, GMPPA, GNA11, GNA15, GNAI3, GNB2, GNB3, GNB5, GNRH1, GOSR2, GOT1, GP1BB, GPAT2, GPC2, GPC4, GPD1L, GRB2, GRB7, GRHPR, GRIA3, GRIK2, GRIN1, GRIN2A, GRIN2B, GRM2, GSN, GSTT2, GTF2A1, GTF2F1, GTF2F2, GUK1, H1-2, H2BC1, H2BC26, H4C16, HAAO, HADHA, HAS1, HBEGF, HEXB, HGF, HHEX, HIBCH, HIF1A, HK2, HLA-C, HLA-DOA, HLA-DOB, HLA-DPA1, HLA-DPB1, HLA-DQA1, HLA-DQA2, HMBS, HMGA1, HMGB1, HNRNPA1L2, HNRNPR, HRAS, HSD3B2, HSD3B7, HTR1E, HTR3C, HYOU1, IDI2, IFIT3, IFITM2, IFITM3, IFNA4, IFNA5, IGF1, IGFALS, IKBKG, IL12A, IL1R1, IL2RA, IL7R, IL9R, ILK, INHA, INPP5J, INS, IPMK, IQSEC3, IRAK1, IRAK2, IRAK3, ITGB1, JAG2, JAK1, JUN, KAT2A, KCNH4, KCNK2, KCNK7, KCNMB2, KCNMB3, KCNQ3, KDR, KIF23, KIFAP3, KLB, KLRD1, KNG1, KRAS, KRT18, LARS2, LCK, LDHA, LFNG, LIG3, LILRB1, LIPE, LPAR4, LPAR6, LPCAT1, LPCAT4, LRPAP1, LSM11, LSM6, LY96, LYPD3, LZTS1, MAD2L2, MAMLD1, MAN1A2, MAN2B1, MAOB, MAPK1, MAPK14, MASP1, MAVS, MBL2, MBOAT1, MCM5, MGAT4C, MIB2, MMP14, MPG, MRE11, MT-ATP8, MTOR, MUC17, MVK, MX1, MYB, MYBPC2, MYD88, MYL12B, NBN, NCBP1, NCBP2, NDST3, NDUFA11, NDUFA5, NEDD1, NFKBIA, NFKBIB, NGF, NGFR, NKX2-2, NLGN3, NLRP3, NOS1, NOTCH1, NOTCH2, NPHS1, NR0B1, NRAS, NRG4, NRP1, NUP205, NUP35, NUP42, NUP50, OPN1MW, OR51L1, OR52W1, ORC2, ORC3, ORC6, OXER1, PAIP1, PAK1, PAK4, PANX1, PARP1, PATL1, PCNA, PDE10A, PDE4D, PDHA1, PDHB, PDIA3, PECAM1, PEMT, PFDN6, PFKL, PGK1, PGLS, PHKA1, PHOSPHO1, PIAS1, PIGA, PIGN, PIGW, PIK3C2A, PIP5K1C, PLA2G10, PLA2G4D, PLCB1, PNP, POLA1, POLA2, POLD2, POLD3, POLE3, POLM, POLR1A, POLR2B, POLR2E, POLR2F, POLR3A, POLR3C, POT1, PPARGC1A, PPCDC, PPM1A, PPP1R15A, PPP2CB, PPP3CC, PPP3R2, PRDM4, PREB, PRIM1, PRKAA2, PRKCA, PRKCB, PRSS23, PSENEN, PSMA1, PSMA8, PSMD14, PSME4, PTGER1, PTGER2, PTGER4, PTK2B, PTPN11, PYCARD, RAB14, RAF1, RAMP2, RAMP3, RAPGEF4, RASGRP1, RCC1, RGS19, RIGI, RNF41, RNPS1, RPL13A, RPL3L, RRP9, SAE1, SDHA, SEC23A, SEPHS1, SET, SF3B2, SHC2, SLC10A6, SLC11A1, SLC16A10, SLC18A2, SLC22A15, SLC25A13, SLC26A1, SLC27A2, SLC27A5, SLC2A13, SLC2A8, SLC30A7, SLC30A8, SLC35D2, SLC39A1, SLC44A1, SLC46A1, SLC5A7, SLC6A20, SLC7A8, SLCO1B1, SLCO4A1, SMAD2, SMAD3, SMAD5, SMUG1, SMURF2, SNAP25, SOD1, SORBS1, SPCS1, SPRY2, SRP9, SRRM1, STAG1, STAG2, STAM2, STARD4, STARD6, STAT1, STAT2, STX12, STX2, SULT1A3, SULT1B1, SUMF1, TAB1, TAB2, TAB3, TAF4, TBK1, TFG, TFPI, TICAM2, TIMM23B, TNF, TNFRSF1A, TNNC1, TPI1, TRPC7, TSC2, TUBB4B, TYMP, UBA2, UBA6, UBE2C, UBE2K, UGT1A6, UGT1A7, UGT2B11, UGT2B28, UNC13B, UNC5B, UPB1, UQCR10, VAV3, VPS37A, VPS37C, WAS, WASF2, WEE1, XRCC1, XRCC6, XYLT1, YAP1, ZBTB16, ZPBP

Column: CAS-112-4377-s001.xlsx-Supplementary_Table_8-Unnamed_6
Caption: Research [JFCR]. Clinical information of samples analyzed in this study is shown in Table **[Link]**  Supplementary Material  Click here for additional data file
Genes (691): AARS1, AASDH, AASDHPPT, ABAT, ABCA1, ABCA3, ABCA7, ABCC4, ABCD1, ABLIM1, ACACB, ACAD8, ACADSB, ACER1, ACOT8, ACSL1, ACSL6, ADCY1, ADCY2, ADCY3, ADCY5, ADCY6, ADCY8, ADD1, ADH1A, ADH6, ADORA3, ADSL, AFF4, AGER, AGO1, AGO2, AGO3, AGXT2, AK5, AKAP13, AKAP9, AKR1C4, AKT1, AKT2, ALB, ALDH1B1, ALDH1L1, ALDH2, ALDH3A2, ALDOA, ALDOB, ALS2, AMY2A, ANAPC10, ANAPC2, ANAPC4, ANXA9, AOC2, AP2A1, AP2B1, AP2S1, AP3S1, APC2, APEX1, APH1A, APOA1, APOA2, APP, AQP4, ARF3, ARG1, ARHGEF12, ARSI, ATF2, ATP10B, ATP11B, ATP2A3, ATP2B3, ATP5F1A, ATP6V0A2, ATP6V1C2, ATP7A, B3GALT6, B3GAT2, B3GNT3, B3GNT5, B4GALT1, BBC3, BST1, CA12, CA2, CA4, CA7, CACNB3, CALCRL, CALM1, CAMKK2, CAT, CAVIN1, CCL20, CCL3L1, CCR1, CCR9, CCT2, CCT7, CD28, CD33, CD3E, CD55, CDH4, CDH6, CDIPT, CDK2, CDK4, CDK5, CDK7, CDK8, CDKN1A, CDKN1B, CDKN2A, CENPA, CFI, CFLAR, CGA, CHKB, CHRM5, CHRNA5, CHST13, CHSY3, CHUK, CKS1B, CKS2, CLDN7, CLP1, CLTA, CLTB, CLTC, CMA1, COL1A1, COL1A2, COL2A1, COL4A1, COL5A2, COPG1, COX4I1, COX6A1, COXFA4, CREB1, CREBBP, CRK, CRY1, CS, CSF2RB, CSNK1A1, CSNK2A1, CSTF1, CSTF2, CTLA4, CTNNA1, CTPS1, CTSS, CTSZ, CUX1, CXCL1, CXCR6, CYBA, CYLD, CYP11A1, CYP1A1, CYP2A13, CYP2J2, CYP3A4, CYP3A5, CYP46A1, CYP4A11, CYP51A1, CYP7A1, CYP8B1, DAB2, DAPK2, DBF4, DCC, DCTN2, DDB2, DDC, DDOST, DDX20, DDX6, DEFB127, DFFA, DGAT1, DGKA, DGKE, DGUOK, DHCR24, DHCR7, DIAPH1, DIDO1, DIS3, DKC1, DLG1, DLL1, DLST, DNMT1, DOK1, DOLK, DPEP3, DPYD, DPYSL2, DSG2, DSP, DUSP4, DUSP6, DUSP7, E2F1, E2F3, E2F4, E2F5, ECH1, EGFR, EGLN1, EHMT2, EIF2S1, EIF2S3, EIF3K, EIF4A1, EIF4A2, EIF4B, EIF4E, ELANE, ELOVL6, ENO2, ENO3, ENPP1, EP300, EPAS1, ERBB2, ERCC1, ERCC2, ERCC3, ERCC6, ETF1, ETHE1, EXOC5, EXOC8, EXOSC2, EXOSC4, EXOSC7, F10, F13B, F2R, F2RL2, F7, FANCB, FARSA, FAS, FAU, FCGR1A, FECH, FEN1, FGA, FGB, FGD4, FGF1, FGF2, FGF4, FGF5, FGF6, FGF8, FGFR1OP2, FN1, FOXO1, FRAT2, FYB1, FYN, FZD1, FZD6, GABRA3, GABRA4, GAD1, GAD2, GALC, GALE, GALNT5, GALNT6, GART, GBA1, GCGR, GCK, GCLC, GDF1, GGCX, GGH, GGT1, GGT5, GH2, GHR, GIP, GJA1, GLB1, GLS2, GLUL, GNA15, GNAI1, GNAO1, GNAQ, GNB1, GNB3, GNB5, GNG3, GNRH2, GNS, GP1BA, GPC5, GPD1L, GPR17, GRB10, GRB14, GRB2, GRIA4, GRIK3, GRIN2A, GRIN2B, GRIN2C, GRK3, GRM3, GSTA3, GSTO2, GSTP1, GSTT1, GTF2A2, GTF2F1, GTF2F2, GUSB, GYPB, H1-3, H2AC8, H3C14, H4C16, HADHA, HADHB, HARS2, HAS2, HBEGF, HCST, HES1, HEXA, HGF, HLA-A, HLA-DOB, HLA-DPB1, HLA-DQA1, HLA-DQA2, HLA-DRB1, HLA-DRB3, HLA-F, HMG20B, HMGA1, HMGB1, HMGCS1, HMMR, HRAS, HS3ST5, HSD17B12, HSD17B3, HSD17B4, HSP90AA1, HSP90AB1, HSP90B1, HSPA2, HTR1F, HUWE1, IDO1, IFI44, IFIH1, IFIT3, IFNA2, IFNA4, IFNA5, IFNB1, IGF1, IGFBP1, IKBKB, IL2RG, INHBA, INHBB, INPPL1, INS, INSR, IRAK1, IRAK3, IRAK4, IRF3, ITGB1, ITGB3BP, JAG1, JAG2, JAK1, JAK2, JAML, JUND, KCNH3, KCNH8, KCNK3, KCNMB4, KERA, KIF4A, KIT, KLRC1, KRAS, L1CAM, LAMA1, LDHB, LGALS3, LIG1, LPCAT3, LPCAT4, LPGAT1, LPIN1, LYN, LZTS1, MACROH2A1, MAFA, MAN1A2, MAN1B1, MAOA, MAP2K4, MAP2K6, MAP3K8, MAPK1, MAPK11, MAPK14, MAPK3, MAPK8, MAPT, MASP1, MCM6, MED16, MFNG, MGAT4B, MMP16, MPG, MPI, MTAP, MTOR, MUC15, MUTYH, MYH3, MYL6B, MYL9, NBN, NCBP1, NCOA2, NCOA4, NCOA6, NDC80, NELFB, NFYA, NGF, NGFR, NMUR1, NNT, NOTCH1, NOTCH2, NOTCH3, NPY, NR1H3, NR2F6, NRAS, NT5C, NT5E, NTRK1, NUDC, NUP205, NUP210, NUP35, NUP42, NUP50, OAZ1, OPN1LW, OR51A7, OR5AU1, ORC1, ORC3, ORC4, ORC6, P2RY1, PABPC1, PAK2, PAPOLA, PAPSS2, PARD6A, PARVA, PATL1, PCK1, PCSK1, PDE6B, PDGFC, PDHA1, PDHA2, PDHB, PDK1, PEDS1-UBE2V1, PEG10, PEMT, PES1, PFDN6, PFKM, PFKP, PGK1, PHKA2, PHLPP1, PIAS3, PIGC, PIGP, PIGS, PIK3C3, PIK3CA, PIK3R5, PIK3R6, PKHD1, PLA2G2A, PLA2G2E, PLA2G3, PLA2G4A, PLA2G4F, PLA2G6, PLCB1, PLCD1, PLIN1, PLXNA1, POLA1, POLA2, POLD1, POLD3, POLE, POLE4, POLR1C, POLR2C, POLR2E, POLR2F, POLR2J, POLR3H, PPIA, PPP1CA, PPP2CA, PPP2R1A, PPP3CC, PPP3R1, PPP3R2, PPT1, PRIM2, PRKAB1, PRKCA, PRKCB, PRPS2, PSEN1, PSMA1, PSMA2, PSMA8, PSMD13, PSMD14, PSME4, PTGER3, PTPN11, PYCARD, RAD52, RAF1, RALBP1, RAMP1, RAP1GAP2, RAPGEF1, RAPGEF3, RBP4, RBPJ, RCC1, RFC1, RFK, RIMS1, RND1, RNPS1, RPL31, RPL35, RPL36, RPS27A, RPS6KA6, SAE1, SCG2, SEC11A, SEC24B, SEC61G, SEMA3A, SERPINE1, SF3B2, SF3B4, SFRP2, SGMS2, SGPP2, SH2B2, SH3KBP1, SLC12A7, SLC15A4, SLC16A8, SLC18A3, SLC22A11, SLC22A2, SLC25A13, SLC27A2, SLC2A9, SLC38A2, SLC38A3, SLC39A5, SLC41A1, SLC43A2, SLC47A1, SLC5A11, SLC6A15, SLC6A19, SLCO1B3, SLCO2B1, SLCO3A1, SMAD2, SMAD3, SMAD4, SMAD6, SMURF1, SNAI2, SNAP29, SNAPC5, SNRPA1, SNRPB, SRGAP2, SRP14, SRRM1, ST3GAL2, ST3GAL6, ST8SIA6, STAG3, STAM2, STARD6, STAT1, STC1, STIM1, STRADB, STRAP, STUB1, STX12, STX1A, SULT1A4, SYCP2, TAB1, TAB2, TAB3, TAF7L, TBK1, THEM4, TIMM17A, TINF2, TIRAP, TLR9, TNFAIP3, TNFRSF4, TNFSF12, TNNC2, TRAF2, TRIM25, TRPC3, TUBA3D, TUBB4A, TUBG2, TUBGCP3, TXK, TXNIP, UBE2L6, UGGT2, UGT1A6, UGT1A8, UGT2A1, UGT2B28, UNC5B, UQCR10, UQCRC1, USP18, VAMP2, VARS2, VCAN, VPS37D, WAS, WNT3A, WWC1, WWP1, XPO1, XYLT1, YBX3, YIF1A
